Paper: PMC6876861
Source: Rummagene, which extracts columns of genes from supplementary tables. Genes are given as human symbols even where the study used another organism, and not in the table's order.

Column: NIHMS1543785-supplement-6.xlsx-Table_S5_-_GEFH1_dependent_Immu-HumanGenes
Caption: patients of the proinflammatory GEF-H1-dependent immune signature obtained from Figure 3 (and outlined in **Table S5**)
Genes (43): APOL3, AQP9, CCL4, CCL7, CD300A, CD6, CD80, CLEC7A, CREB5, CSF1, CTLA4, CXCL1, CXCL9, CXCR1, DCSTAMP, FASLG, FCGR3B, GPR171, HDC, IL1A, IL1B, LAG3, LILRA4, MAN1A1, MEFV, MMP12, MXD1, NCF2, NOD2, OSM, P2RY2, PDCD1, PDCD1LG2, PPBP, PTGER2, RAB27B, REPS2, SIRPB1, SLC15A3, SP140, TLR7, TRAF4, TREM1
